Paper: PMC3162894
Gene lists read by software from the paper's tables and supplementary files (Rummagene). Names were converted to human gene symbols, whatever the organism studied; row order is not kept.

Column: 1471-2199-12-31.nxml--cDNA
Caption: reverse transcribed using the SuperScript® III Reverse Transcriptase primed by 500 ng of oligo (dT)1**2**  RT-PCR and Q-PCR primersFABP7TBPBRN2OCT1OCT6NFIANFIB (1)NFIB (2)NFICNFIXβ-actin
Genes (7): FABP7 NFIA NFIB NFIC NFIX POU3F2 TBP
